Paper: PMC9970870
Source: Rummagene, which extracts columns of genes from supplementary tables. Genes are given as human symbols even where the study used another organism, and not in the table's order.

Column: 41393_2022_Article_841.nxml--SCI_Level
Caption: A total of **1**  Participant demographics and co-morbiditiesT6T5T10T11T4C4L2C5C8
Genes (5): C4A, CD2, CD4, C5, CD1A
